Paper: PMC9867529
Source: Rummagene, which extracts columns of genes from supplementary tables. Genes are given as human symbols even where the study used another organism, and not in the table's order.

Column: microorganisms-11-00107.nxml--Target_mRNAs
Genes (8): TRAF6 APC MYC RASA1 ATN1 SENP1 IL10 PHF5A
